Paper: PMC12195914
Gene lists read by software from the paper's tables and supplementary files (Rummagene). Names were converted to human gene symbols, whatever the organism studied; row order is not kept.

Column: pharmaceutics-17-00747.nxml-Table_5-CYP_Enzyme
Genes (7): CYP1A2 CYP2B6 CYP2C19 CYP2C8 CYP2C9 CYP2D6 CYP3A4
